Paper: PMC10956310
Gene lists read by software from the paper's tables and supplementary files (Rummagene). Names were converted to human gene symbols, whatever the organism studied; row order is not kept.

Column: 12885_2024_Article_12105.nxml-Table_2-Gene
Genes (10): ABI3, AIF1, APOE, CD48, FCER1G, GMFG, HAVCR2, LILRB4, LST1, TYROBP

Column: 12885_2024_Article_12105.nxml-Table_3-Gene
Genes (9): BSN, CHD4, HYDIN, STK36, WDR35, WDR6, ZNF605, ZNF638, ZNF84
